Paper: PMC5766748
Gene lists read by software from the paper's tables and supplementary files (Rummagene). Names were converted to human gene symbols, whatever the organism studied; row order is not kept.

Column: main.nxml--Target_AA_Change
Genes (7): KRAS, IDH2, IDH1, BRAF, NRAS, JAK2, DNMT3A
